Source: Rummagene, which extracts columns of genes from supplementary tables. Genes are given as human symbols even where the study used another organism, and not in the table's order.

Genes (513): TREML4, RIMS4, CDKN3, GABRA3, BEX1, CKAP2L, H3C8, CACNA1B, RHPN1, UBE2T, CXCL11, SYT9, RHBG, RUMY1, FSIP1, GBX2, RDM1, ORM1, CLPS, ADAMTS14, CNGA2, SSX2, PIMREG, MMP11, TUBA3C, MAST1, CDCA8, TPSG1, F7, TROAP, CCKBR, KRT37, ADGRF4, PRB3, A2ML1, LRFN2, IL20, CDCA3, TSPAN1, PAX1, CTXN2, NXPH4, BMPR1B, RAD51AP1, NKAIN1, TLX2, HOXB13, FAM25A, DMP1, CENPM, SCUBE3, TMEM92, RIBC2, KCNG3, TLX3, TRIP13, ASCL1, INSM1, CIB3, TFF1, MMP13, SPANXB1, TTC9B, IFNL2, CAPS, PMCH, SKA3, ZIC1, CD80, ZBED2, SLITRK6, H2BC5, SEPTIN12, MYLK2, EZH2, HJURP, DNASE1L2, COL6A5, GJB2, POLQ, CDH7, EXO1, RXFP3, PDX1, JAKMIP1, MAGEA9B, PAQR4, HAPLN1, FANCA, SGO1, CCL11, SHISA9, AURKB, NAT1, SLC30A8, MT3, MKI67, RUMY4, ODAD3, CDC20, SRD5A2, NOTUM, NDC80, KRT2, DQX1, GJA3, PROC, SLC6A4, PYDC1, MYT1, CD177, TEX19, CELSR3, ARHGAP11A, ARL14, PRR15, GRIN2D, DDN, SCT, SLCO5A1, CST5, SLC5A8, ACP7, H2AC14, SLC24A2, CARMIL2, PLA2G4D, E2F1, PLK1, GABRD, CATSPERQ, HMGB3, CENPF, LAG3, ATG9B, SALL4, TLX1, H2BC9, GRIN3B, KIF4A, GRM4, KLHL1, TMPRSS6, BIRC5, ELFN2, RECQL4, UBE2S, TINCR, FOXD1, ELAVL2, MELK, TLCD3B, MYO3B, TMEM82, SRMS, MAGEA3, APLP1, ASPM, PBK, TRPM5, GP2, CAMK2N2, ADM2, CENPE, CDC25C, HSH2D, POSTN, HOXC10, TRPA1, GLDC, CHRNA6, CRABP2, COL10A1, TUBA3E, MS4A8, SLC44A4, DOK7, LAIR2, CST9L, CFB, CBX2, MYH6, PNCK, MAGEA4, FOXH1, GAGE4, SDS, TONSL, LMNB1, CA9, EPYC, IL19, CREB3L1, CLDN25, APOBEC3B, COMP, SKA1, TDO2, GABBR2, NEIL3, MAGEA1, ADAMTS19, CLGN, IFNB1, TRIM15, CPNE7, ZDHHC22, FGF21, GATA4, PAX7, MAGEC2, SPDYC, GPR139, KIR2DL4, NBPF4, PRR11, KISS1R, PSCA, ANXA9, AKAP14, ADORA2A, RIPPLY3, H2BC17, CPB1, GAL3ST2, ESCO2, GABRA5, ARTN, CALHM1, RAMP1, CDC6, ZP4, TFR2, PIF1, RET, MND1, H1-5, AURKA, ESPL1, IQGAP3, CALY, RAD54L, DMRTC2, ZNF280A, CALML5, RNFT2, CTHRC1, DTL, EPN3, TMEM190, S100A7A, ERMN, EMX1, KIF18A, KRT75, DIAPH3, BUB1B, CEP55, NCAPG, SOX2, MUC1, KCNK12, FN1, MAGEC1, GAL, NCAPH, GRM8, TACC3, SRPK3, CSAG2, LRRC46, CRYBA2, SMC1B, DMBX1, BGN, TEKT1, KPNA7, TERT, MMP9, SPEF1, DEGS2, KISS1, BUB1, MIOX, PRSS1, LGALS9B, CKS2, PAGE2, CACNG4, H4C8, MATN3, CLEC5A, H3C4, KCNJ3, HHIPL2, KCNF1, WDR62, TRIM72, MSLN, ADAM8, GNG13, METRN, CT45A1, COL22A1, MAPK8IP2, CAMP, DIO1, GPR19, FOXP3, ANLN, APOBEC4, RIMS2, SYT1, ONECUT2, CCNB1, HS6ST3, SPC25, CYP2A13, OIP5, TK1, EDN2, PAH, IVL, UBE2C, IL36RN, HSD17B6, CST2, OASL, GPR26, H2BC11, OR1F1, H1-3, RAD51, BFSP2, CTXN1, HTR1E, CLSPN, HOXC13, ARMC3, TYMS, CCDC78, HAGHL, S100A14, PAFAH1B3, TYRP1, CARTPT, KCNH1, NUSAP1, FSD1, PRDM13, GAD1, KIF23, SPC24, NGB, KNL1, PCSK1N, OPRD1, GPRC5A, COL11A1, HMX3, CELF3, ETV7, CST9, UNC13A, COL1A1, H2AC7, TNFRSF9, DLL3, EME1, IL9R, KIF4B, PLPPR5, CLEC6A, CILP2, H4C4, HMX2, CLEC3A, CCNO, CRYBG2, SBK2, AMER3, PLA2G10, RBP2, CLIC3, OTX1, HPN, SACK1D, TMEM145, IBSP, MTFR2, ZNF695, XKR7, BRIP1, PRC1, CST1, ADAMTS20, MORN3, TMEM151A, NBPF6, HCN2, NELL2, CXCL10, CD19, DPYSL5, CDC45, ORM2, KCNH6, MYOG, OR2B6, H3C2, CCNB2, ASF1B, CCL7, IL12B, CDT1, CCR8, CENPA, HOXC11, CD1A, MARCHF4, NKX2-5, CBLN2, PLAC1, KREMEN2, TBX10, GATA5, SYT13, FCRLB, VAX1, PCSK1, NPHS1, PGLYRP4, TUBA4B, EFNA2, SSX1, ISL2, CENPI, ERCC6L, NKX2-3, AGR3, C1QTNF6, PADI3, TMEM270, CDCA5, FOXN4, MAGEA2, EPHA8, MAGEA6, SNTN, E2F8, ZWINT, BICDL1, OLR1, SLC7A5, CAPN9, SIX3, RHBDL1, SYNGR3, MCM10, APOA1, RRM2, FCRL4, KRT34, TMEM215, MS4A15, AGR2, GBP5, AMZ1, FOXM1, FAM111B, NXPH1, UHRF1, NELL1, COX6C, ADAMDEC1, TRH, PLEKHD1, NETO1, INHBA, CCDC60, ORC6, FOXD3, DYDC1, UNC93A, CCNE1, HOXB9, CAPSL, EIF4E1B, PCLAF, SYT5, CACNA1H, CDCA2, H2BC14, IL17REL, CYP2B6, CGA, IGFALS, CSAG1, ISG15, BRSK2, AMH, BMP8A, ZIC2, E2F7, IL17C, ZIC5, DPEP1, KRT31, TNNT1, OR56A3, NEK2, CSMD2, CCNP
Column: 41598_2019_49297_MOESM4_ESM.xlsx-COMMON_genes-UPREGULATED
Caption: and under-expressed genes, using Log2FC 2 and FDR 0,01 thresholds, are in Supplementary Table **3**  Supplementary Table 3

Genes (524): ATOH8, CD36, MAMDC2, DCT, GPR146, LRRN3, PLIN1, HOXA5, CHL1, PPP1R12B, TSLP, PPARG, ANGPTL1, CEBPA, SLC29A4, KCNIP2, SLC22A3, KLHL30, SCN2B, GYS2, KLHL4, PLIN4, ANGPTL5, CAV3, HAS3, SLC4A1, XAGE3, FAM149A, ASPNAT, SAA1, SLC36A2, CCL28, NDRG2, CLEC4G, GPAM, GNG11, C14orf180, MRAS, CIDEC, KLK2, TGFBR2, FAM13A, PKHD1L1, PGM5, FAT2, PDE2A, PAPPA2, TSPAN7, RELN, GNAL, SPMIP8, WIF1, SCTR, SCN2A, HCRTR1, ALDH1A2, LDB2, P2RY12, MMP27, RSPO3, COL17A1, SAA4, IGFBP1, RXRG, LEP, CRYAB, STON1-GTF2A1L, DMGDH, LRRN4CL, GHR, ATP1A2, SHISA3, MLXIPL, LRRTM4, MMRN1, CNTNAP3, IL33, ACSM2A, SLC27A6, GSTM5, GPX3, COL25A1, NMUR1, VIP, LRFN5, LHCGR, KCNA4, PAK3, CNKSR2, NR3C2, STAB2, TRPM3, AOC3, TCF21, ANKRD29, KLB, DMRT2, RGS6, LPL, ABCC9, DTX1, TNS1, GPIHBP1, ABCG8, HEPACAM, TMEM196, CLDN19, NIPSNAP3B, ADRA1A, PRKAR2B, FHL5, SMYD1, ACO1, DNASE1L3, SPRY2, OTC, MYOC, TPO, REDIC1, HBM, ITGA7, MGLL, AVPR2, CNTFR, PF4, SPOCK3, ABCA10, KCTD4, CDO1, TNNT3, SGCZ, SAMD5, CLCA4, HSPB2, ANKRD53, FXYD1, CPA1, CIDEA, GPR17, TMEM273, NXNL1, CACNA2D1, ADRB2, TACR1, MRGPRX3, CCL14, LYVE1, PPBP, CMA1, SCN4A, CA4, PREX2, PDZD2, CA3, IL17B, LRRC2, GNAI1, CAV2, CD209, GALR1, OR2L13, AKAP19, ABCA9, CAPN11, AADACL2, ABCD2, ACSL1, CCL16, SCARA5, TNMD, RBP7, TMEM37, KCNMB1, PID1, PRG4, BTNL9, SYNPO2, MOCS1, FAM107A, DOCK11, SLC7A3, KCNA2, DENND2A, KL, NR1H4, KCNA1, AKR1C3, NKAPL, CLXN, C1QTNF9B, ASPA, CYP26B1, PHYHIP, CETP, COL6A6, CPA2, SLC7A14, GDF10, CSF3, ADIPOQ, TRPM1, ABRA, SLC16A7, FZD4, CIMAP1C, HBG1, DPT, GRIN2B, PGA5, PYGM, HBG2, ASB5, XPNPEP2, C6, CABP1, HBB, MATN2, NRG2, IHO1, GOLGA8G, CORO2B, GCOM1, F10, CDH20, EBF1, DEPP1, C4BPA, PDE1C, ABCB5, NPY2R, DGAT2, MYH11, NRN1, DES, ADH1C, GFAP, TMEM220, MASP1, CAV1, SLC7A10, RNF150, LMOD1, ANGPT1, SCN4B, GYG2, CXCL2, ITPRIPL1, INMT, LRRTM2, SGCG, FGFBP2, DLK2, HOXA6, FMO2, SLC22A12, MCAM, BMP3, MEOX1, SLC19A3, MFAP4, KLHL29, HHATL, SCN5A, MRGPRX2, LRRC70, OR10A3, ACSM2B, C1QTNF7, ANGPTL7, CAPZA3, GIPC2, DPP6, PTGFR, OVCH2, IL6, KIAA0408, SEMA3D, ALAS2, MYOM2, RAX2, ACACB, LRRC3B, CX3CL1, LCN6, CD300LG, HTR2A, STX11, SEMA3G, ACADL, ASTN1, SLIT3, CPM, GPD1, FRMD1, SCN9A, ADH4, ITLN1, BHMT2, AK5, GLYAT, FEZF2, PALM2AKAP2, SAA2, CYP3A4, ACVR1C, FAM180B, STK32A, ARHGAP20, SLCO1A2, PLAC9, AOX1, TDRD10, GPBAR1, DBX2, EGR1, CES1, PLCZ1, NAALAD2, IRX6, IGSF10, GABRE, MYOCD, MAOA, HTR4, ITM2A, AKR1C2, OGN, KLHL13, DDR2, PTN, HSD17B13, CHRDL1, CASP12, LIFR, MEOX2, ADCYAP1R1, PLCXD3, NTRK2, CLEC3B, LMX1A, CCL23, ENPP2, ADH1B, KCTD8, RHOXF1, SYN2, AQP7, TP63, CFD, FREM1, MYH1, ACKR5, HBA2, APOB, DMD, SLCO1C1, AKAP12, ADRB3, HOXA4, SPHKAP, ALDH1L1, CD34, EBF3, INSYN2B, FAM13C, TMEM100, TRDN, EBF2, TRHDE, HLF, KLF15, BMX, PPP1R1A, PCOLCE2, VIT, KLHL33, HPD, RERGL, FGF1, ECRG4, EDNRB, ITIH5, MMD, CCDC3, PDE11A, ADH1A, PKD1L2, TMEM132C, CACHD1, NPR1, CSRNP3, CRHR2, PI16, FOS, SFTPB, SIK2, FGF2, RNF186, GNG2, RBMS3, DACT2, KLF4, SYNM, TMTC1, SLC17A7, FOXP2, EPHB1, RBP4, AADAC, TIMP4, SFRP1, AADACL3, FHL1, RDH5, DST, PGA4, C1QTNF9, CASQ2, IGF1, ANXA1, USP44, CYP1A2, THRSP, B3GALT1, PROKR1, ABCB11, PENK, EPB42, TWIST2, CLDN11, PCDH9, RNASE7, SNTG2, ESR2, GABRA4, SCN3A, PIGR, SHOX, MYOM1, EGR2, PIK3C2G, ALDH2, LGI4, GLP2R, IGFBP6, GPC3, MAB21L1, HPSE2, HS3ST4, G0S2, GFRAL, ELANE, FAM162B, FABP4, DLGAP2, GARIN4, SRPX, RPE65, IQSEC3, CNN1, SPRR2F, CRHBP, RYR3, ACSM5, CYP1A1, MAP1LC3C, PALMD, FAM89A, SORBS1, CCDC69, AOC2, FBXO40, PFKFB1, PDE3B, SLC2A4, TMEFF2, HSD11B1, PROX1, HEPN1, KIT, GABRG1, MAS1L, TRARG1, OR10A6, KLHL31, ALDH1A1, ITIH2, KCNJ16, TNXB, LGALS12, ABCA6, PRRT4, TBX15, PDK4, SPRR2B, SHE, MOGAT1, CKMT2, C11orf87, HBA1, PRRG3, PLXNA4, ECM2, CCDC141, AKR1C1, RGS7BP, HSPB6, DSC1, CSN1S1, TGFBR3, OR2L3, PTH1R, GPLD1, LEPR, UGT2B28, FABP9, ABCA8, AMPD1, PGA3, GRIA4, SSTR1, CHST9, PAMR1, SVEP1
Column: 41598_2019_49297_MOESM4_ESM.xlsx-COMMON_genes-DOWNREGULATED
Caption: and under-expressed genes, using Log2FC 2 and FDR 0,01 thresholds, are in Supplementary Table **3**  Supplementary Table 3

Genes (41): KLHL34, LACRT, RPL3L, LCN1, PADI1, CR1L, USH1G, CIBAR2, FTCD, PPP1R27, MMEL1, RELL2, TMEM132E, FER1L6, PTK6, LMO1, TPRN, SLC18A1, PDCD1, CHST1, ZNF703, ICOS, BLK, F2, TRIM43, HGFAC, FBXL16, DRP2, CTNNA2, LRRC14B, LTA, TYMP, ARX, H2AC21, H4C9, FOXD4L3, CEND1, COMTD1, SH2D2A, GNG3, GPC2
Column: 41598_2019_49297_MOESM4_ESM.xlsx-BASAL_exclusive-UPREGULATED
Caption: and under-expressed genes, using Log2FC 2 and FDR 0,01 thresholds, are in Supplementary Table **3**  Supplementary Table 3

Genes (23): KCTD14, XKR4, TREH, SCGB1A1, NEUROG2, SOSTDC1, RFX6, SLC28A3, BMP5, AKAP6, CFTR, FERMT2, MYL7, CDH10, ADAMTSL4, SH3BGRL2, SLC4A4, CITED1, HSD3B1, CLDN10, FIGLA, C8B, FGA
Column: 41598_2019_49297_MOESM4_ESM.xlsx-BASAL_exclusive-DOWNREGULATED
Caption: and under-expressed genes, using Log2FC 2 and FDR 0,01 thresholds, are in Supplementary Table **3**  Supplementary Table 3

Genes (47): PAQR6, H4C2, TRIM10, TMEM72, FGG, MAGEB1, ONECUT1, FANCI, LRRC10B, SDR16C5, UBD, FGB, PAGE1, LYPD4, RUNDC3A, GLYATL1, RACGAP1, KRT19, FUT3, KIRREL2, ISX, STK31, LAGE3, TPD52, ERBB2, HMGA2, SLC50A1, FBN3, SORD, SH2D6, CST11, EFNA3, TLE6, MB, LDLRAD1, KMO, KCNK1, PANX3, PSORS1C2, IDO1, KRT35, PCSK9, OLIG1, NME1, ANKRD22, TTR, RGS8
Column: 41598_2019_49297_MOESM4_ESM.xlsx-HER2_exclusive-UPREGULATED
Caption: and under-expressed genes, using Log2FC 2 and FDR 0,01 thresholds, are in Supplementary Table **3**  Supplementary Table 3

Genes (40): PCDH18, LRRTM1, WFIKKN2, KRT79, SLITRK3, GLRA3, DSG1, LMO3, PACRG, CFHR1, CAPN6, SMR3A, SPRR2A, CDH8, FAT4, GLB1L3, FGF16, PROK2, UPK1B, PCDH11Y, OR5P2, SCGB3A1, GAS2L2, SPRR2E, FGF8, GRID2, CALN1, OR5P3, TFPI, DEFA1B, HAP1, MYEOV, TRPM6, NTS, GAS2, CIMIP2B, CDC14C, FLG2, DRD2, SPINK5
Column: 41598_2019_49297_MOESM4_ESM.xlsx-HER2_exclusive-DOWNREGULATED
Caption: and under-expressed genes, using Log2FC 2 and FDR 0,01 thresholds, are in Supplementary Table **3**  Supplementary Table 3

Genes (34): SNCB, ASIC3, PRTN3, KRT12, CALR3, NEFL, OBP2B, MARCHF11, TEKT5, POU3F2, PYCARD, KRT86, SCG2, CHST8, SOWAHA, TAGLN3, SPACA4, GABRA1, CFAP221, TEX15, FXYD4, CACNA1E, KCNQ5, SHISAL1, ASPHD1, FOXA3, TACR3, CYP4F8, AZU1, CCKAR, NEUROD1, SHROOM1, LGALS9C, EPGN
Column: 41598_2019_49297_MOESM4_ESM.xlsx-LUMINALA_exclusive-UPREGULATED
Caption: and under-expressed genes, using Log2FC 2 and FDR 0,01 thresholds, are in Supplementary Table **3**  Supplementary Table 3

Genes (11): C6orf58, MFAP5, CSN3, DUXA, MAP3K15, PNLIPRP3, RNF157, DLK1, FGFBP1, EYS, HOXA7
Column: 41598_2019_49297_MOESM4_ESM.xlsx-LUMINALA_exclusive-DOWNREGULATED
Caption: and under-expressed genes, using Log2FC 2 and FDR 0,01 thresholds, are in Supplementary Table **3**  Supplementary Table 3

Genes (47): RTP3, DCAF8L2, GPR141, KRT24, ESX1, PNLIP, HAO1, HASPIN, LAMP3, SP8, SLC38A8, FSTL4, LBX1, MAGEA11, TGIF2LX, VWA3A, IL21, SPATA31A3, CTAG2, KCNJ6, ASZ1, BPIFC, AQP12B, GSTA3, NEUROG3, SLC35D3, CDH18, TMSB15A, H2AC4, KLK12, UGT2A1, GTSF1, ZBP1, KHDC1L, GARIN5B, SVOP, SLC7A13, APOA2, COX7B2, H4C1, ROS1, H3C11, DDX53, ADAM2, CORIN, FMR1NB, SLC5A5
Column: 41598_2019_49297_MOESM4_ESM.xlsx-LUMINALB_exclusive-UPREGULATED
Caption: and under-expressed genes, using Log2FC 2 and FDR 0,01 thresholds, are in Supplementary Table **3**  Supplementary Table 3

Genes (38): MUSTN1, GYPC, SLC1A7, NGFR, EHD2, MYCT1, BMP6, CSRNP1, F3, PROS1, PCDHGA3, KLF14, DSG4, HSPA12A, CRTAC1, SLC13A2, LIMS2, WDR86, GPR149, C2CD4B, EMCN, GH1, SOCS3, OSR1, SPATA22, KCNAB1, AKR1B15, WSCD1, GPR15, CPEB1, ADCY8, ALDOC, PHKG1, PIWIL2, APOD, FAM181A, PAQR9, ACTG2
Column: 41598_2019_49297_MOESM4_ESM.xlsx-LUMINALB_exclusive-DOWNREGULATED
Caption: and under-expressed genes, using Log2FC 2 and FDR 0,01 thresholds, are in Supplementary Table **3**  Supplementary Table 3

Paper: PMC6736888
